Paper: PMC7455193
Source: Rummagene, which extracts columns of genes from supplementary tables. Genes are given as human symbols even where the study used another organism, and not in the table's order.

Column: aba3200_Table_S3.xls-Sheet1-Table_S3
Caption: aba3200_Table_S3.xls
Genes (827): ABCG2 ABHD17C ABI3BP ABL2 ABTB2 ABTB3 ACE2 ACSL4 ACSL5 ADGB ADM ADPRH ADRB1 ADRB2 AFF1 AIM2 AK4 AKAP12 ALPK1 AMER1 AMOTL2 ANK1 ANKRD1 ANKRD29 ANKRD33B ANO4 ANO5 ANXA2R ANXA3 APOBEC3B APOBEC3F APOBEC3G APOL1 APOL2 APOL3 APOL4 APOL6 ARAP2 ARID5A ARK2C ARL4C ARL5B ARL9 ARMH1 ARNT2 ARRDC4 ASCL2 ASGR2 ASNS ASPHD2 ATF3 ATF5 ATP10A ATP10B ATP1B1 ATP8B3 ATRIP AUTS2 AXL B4GALT5 BACH1 BANK1 BATF2 BATF3 BAZ1A BBOX1 BCAS4 BCL2L14 BIRC3 BLNK BLZF1 BRCA2 BRIP1 BST2 BTN2A2 BTN3A1 BTN3A2 BTN3A3 BUB1 C11orf21 C1R C1RL C1S C2 C2orf80 C3 C4A C4B CA11 CACNA1A CALHM6 CAMTA1 CAPN3 CARHSP1 CASP4 CASP7 CAVIN1 CBR3 CBS CCDC68 CCDC74A CCDC74B CCL2 CCNA1 CCND1 CCNL1 CCR7 CD1C CD207 CD209 CD226 CD274 CD38 CD40 CD69 CD7 CD74 CD80 CDCP1 CDK17 CDK18 CDKN1A CEACAM1 CEBPD CEMIP2 CENPN CFH CFHR3 CFL2 CFLAR CGAS CGNL1 CH25H CHCHD7 CHP1 CIBAR1 CIITA CISH CLCN4 CLDN1 CLDN23 CLDN7 CLEC1A CLEC4D CLEC4G CLIC2 CLU CMPK2 CNP COLQ CORO2B COXFA4L3 CPED1 CPM CR1L CREB3L1 CREB5 CREM CRISPLD2 CSF1 CSRNP1 CTNNAL1 CTSC CTSL CTSO CTSS CX3CL1 CXCL11 CXCL13 CXCL16 CYP1A1 CYP1B1 CYP27B1 CYP2J2 CYSLTR1 CYSLTR2 DAPK2 DAPP1 DBNDD1 DCUN1D3 DDIT3 DDX60 DDX60L DEFB1 DENND1B DENND3 DEPP1 DGKZ DHX58 DICER1 DKK2 DLL1 DNAAF1 DNAJB4 DNASE2 DPYD DSP DTX3L DTX4 DUOX2 DUSP5 DYNLT1 EBI3 ECM2 EDN1 EDNRA EGR2 EHD4 EIF1AY EIF2AK2 ELAVL4 ELF1 ELL2 EMB EML4 EMP1 ENDOD1 ENPP2 EPSTI1 ERAP2 ERC2 ERLIN1 ETV5 ETV7 EZH2 F13A1 FABP5 FAM107A FAM20A FAM241A FAR1 FAS FBXO6 FCER2 FCGR2B FCRLB FEM1C FERRY3 FFAR4 FGF1 FGF5 FGL2 FLT1 FLT3LG FOLR2 FOSB FOSL2 FOXC1 FPR2 FRMD3 FST FZD5 GABARAPL1 GABBR1 GADD45B GADD45G GALNT3 GAPT GAS2L3 GBP1 GBP2 GBP3 GBP4 GBP5 GCH1 GCLM GCNT1 GDF15 GDPD1 GEM GGT5 GIMAP4 GIMAP5 GIMAP6 GIMAP8 GJD3 GK GLDC GLIPR2 GLRA3 GLS GLUL GMPR GNB4 GOLM1 GPBAR1 GPR68 GPRC5B GPT2 GRAMD1C GRHL1 GRIN3A GRK5 GSAP GSDMB GTF2B GUCY1A1 H1-0 HAMP HAPLN3 HCAR2 HEG1 HELB HELZ2 HERC5 HERC6 HES4 HES5 HESX1 HIVEP2 HLA-A HLA-B HLA-C HLA-DMA HLA-DMB HLA-DOA HLA-DPA1 HLA-DPB1 HLA-DQA1 HLA-DQB1 HLA-DQB2 HLA-DRA HLA-DRB1 HLA-DRB5 HLA-E HLA-F HLA-G HLX HPSE HRH1 HSH2D HTRA4 ICAM1 IDO1 IDO2 IFI16 IFI27 IFI30 IFI35 IFI44 IFI44L IFI6 IFIH1 IFIT1 IFIT2 IFIT3 IFIT5 IFITM1 IFITM2 IFITM3 IFNG IGF2BP3 IGFBP4 IGFBP5 IL10RA IL12RB1 IL13RA2 IL15 IL15RA IL17RD IL18BP IL1B IL1R2 IL27 IL31RA IL32 IL33R IL4I1 IL6 IL6ST IL7 INHBA INHBE INPP1 INSL3 IPCEF1 IRAK2 IRF1 IRF2 IRF4 IRF7 IRF8 IRF9 IRX5 ISG15 ISG20 ITGB6 ITGB7 ITIH4 ITIH5 ITK ITPKC ITPRIPL2 JADE2 JAG1 JAK2 JAK3 JUP KCNJ2 KCTD11 KCTD14 KDM5D KIAA0040 KIF26B KLF4 KLHDC7B KREMEN1 KYNU LACTB LAG3 LAMP3 LAMP5 LAP3 LARP6 LGALS3BP LGALS8 LGALS9 LGMN LIAT1 LIMK2 LIPA LIPG LMNB1 LMO2 LPCAT2 LPIN2 LRATD2 LRCH2 LRG1 LRRC4 LRRC61 LRRK2 LRRTM2 LY6D LY6E LY75 LYG2 LYN LYPD5 LYSMD2 MAF MAFA MAFF MAOA MAP2 MAP2K6 MAP3K7CL MASTL MCTP2 MDK ME3 MEI1 MET MGAT3 MLKL MMP2 MMP25 MOV10 MS4A6A MSR1 MSRB1 MSX1 MT1A MT1E MT1F MT1G MT1H MT1HL1 MT1M MT1X MT2A MTHFR MUC1 MVB12A MVB12B MX1 MX2 MXD1 MXD3 MYD88 MYO1G N4BP1 N4BP2L1 NAMPT NCF1 NCF2 NCOA7 NCR1 NEXN NFE2L3 NFIX NFKBIZ NIBAN1 NIBAN3 NINJ1 NKAIN1 NKIRAS1 NKX2-1 NKX3-1 NLRC5 NMI NNMT NOD2 NPTX1 NR4A3 NRIP3 NRN1 NT5C3A NTNG2 NUB1 NUPR1 OAS1 OAS2 OAS3 OCLN OGFR OLR1 OPTN OSGIN2 OTOF P2RX7 P2RY6 PALLD PALM2AKAP2 PAOX PARP10 PARP12 PARP14 PARP9 PATL1 PCDH7 PCDH9 PCK2 PCLO PDE4B PDE4DIP PDGFRA PDGFRL PDP1 PDPN PDZD2 PDZK1IP1 PFKFB3 PGAP1 PHACTR4 PHF11 PI4K2B PIK3R2 PIM1 PIP5KL1 PKD2L1 PLA2G2A PLAAT2 PLAAT3 PLAAT4 PLAC8 PLAUR PLEK PLEKHA4 PLEKHB1 PLEKHG3 PLOD2 PLSCR1 PLSCR4 PLXNB1 PLXNC1 PMAIP1 PML PNPT1 PPA1 PPBP PPM1K PPP1R3B PRDM1 PRICKLE1 PRKD2 PRLR PROCR PRR5L PRRT2 PRUNE2 PSAT1 PSMB10 PSMB8 PSMB9 PSME2 PSPH PSTPIP2 PTGS1 PTGS2 PTPN2 QPCT RAB20 RAB24 RABGAP1L RALA RALGPS2 RAMP1 RAPH1 RARRES1 RASGEF1B RASGRP1 RASGRP3 RBBP6 RBCK1 RCN1 RFX5 RGCC RGL1 RGS7 RHOH RHPN2 RIGI RIN2 RIPK2 RMI2 RNF114 RNF122 RNF19B RNF213 RNF24 RNF32 RPS4Y1 RPS6KA5 RRAD RSAD2 RSPO3 RTCB RTKN RTP4 RUFY3 RUMY2 RUMY3 RUMY4 RXFP1 S100P SAA2 SAMD4A SAMD9 SAMD9L SAMHD1 SBNO2 SCAMP1 SCG3 SCO2 SCUBE2 SDC3 SDS SEC24A SECTM1 SELL SEMA4D SEPHS2 SERPINA1 SERPINA7 SERPINB1 SERPINB3 SERPINB4 SERPINB9 SERPINE2 SERPINF1 SERPING1 SERPINI1 SFRP4 SFT2D2 SGPP2 SHFL SIDT1 SIDT2 SIGLEC1 SIK1 SIPA1L1 SLAMF1 SLAMF7 SLAMF8 SLC15A3 SLC1A3 SLC25A28 SLC28A3 SLC2A14 SLC2A3 SLC2A5 SLC35D1 SLC37A1 SLC38A5 SLC3A2 SLC40A1 SLC44A4 SLC46A1 SLC51B SLC5A7 SLC6A12 SLC6A9 SLC8A1 SLC9A7 SLC9B2 SLCO4A1 SLFN5 SMPD3 SNX10 SOBP SOCS1 SOCS2 SOCS3 SOD2 SOS1 SP100 SP110 SP140 SP140L SPATS2L SPINT2 SPOCD1 SPSB1 SSB SSTR2 STAMBPL1 STARD5 STAT1 STAT2 STAT4 STC2 STEAP4 STING1 STMN1 STOM STON2 STX11 STYK1 SUGP1 TACSTD2 TAF13 TAGAP TAP1 TAP2 TAPBPL TBC1D30 TBC1D31 TBR1 TBX21 TCAIM TCF7L1 TCN2 TDRD7 TENT5A TESK2 TEX29 TGM2 THEMIS2 TIFA TIFAB TIPARP TLE4 TLR2 TLR3 TLR7 TMCC3 TMEM130 TMEM171 TMEM217 TMEM255A TMPRSS3 TMT1A TMTC1 TNC TNF TNFAIP2 TNFAIP3 TNFAIP6 TNFRSF14 TNFRSF1B TNFSF10 TNFSF13B TNFSF18 TNIP3 TNS1 TOR1B TRAF1 TRAFD1 TRANK1 TREML2 TREX1 TRIB1 TRIB2 TRIB3 TRIM14 TRIM15 TRIM21 TRIM22 TRIM25 TRIM31 TRIM38 TRIM5 TRIM56 TRIM69 TRIM71 TTI2 TXNL4B TYMP UBA7 UBE2L6 UBE2S UNC93B1 USP18 VAMP5 VCAM1 VCAN VPS9D1 VSNL1 WARS1 WNT5A WSB1 XAF1 XIAP XRN1 ZC3HAV1 ZCCHC2 ZFY ZMYND15 ZNF107 ZNF114 ZNF585A ZNF684 ZNFX1 ZNG1A ZNG1B ZSWIM8

Column: aba3200_Table_S3.xls-Sheet1-Unnamed_1
Caption: aba3200_Table_S3.xls
Genes (827): ABCG2 ABHD17C ABI3BP ABL2 ABTB2 ABTB3 ACE2 ACSL4 ACSL5 ADGB ADM ADPRH ADRB1 ADRB2 AFF1 AIM2 AK4 AKAP12 ALPK1 AMER1 AMOTL2 ANK1 ANKRD1 ANKRD29 ANKRD33B ANO4 ANO5 ANXA2R ANXA3 APOBEC3B APOBEC3F APOBEC3G APOL1 APOL2 APOL3 APOL4 APOL6 ARAP2 ARID5A ARK2C ARL4C ARL5B ARL9 ARMH1 ARNT2 ARRDC4 ASCL2 ASGR2 ASNS ASPHD2 ATF3 ATF5 ATP10A ATP10B ATP1B1 ATP8B3 ATRIP AUTS2 AXL B4GALT5 BACH1 BANK1 BATF2 BATF3 BAZ1A BBOX1 BCAS4 BCL2L14 BIRC3 BLNK BLZF1 BRCA2 BRIP1 BST2 BTN2A2 BTN3A1 BTN3A2 BTN3A3 BUB1 C11orf21 C1R C1RL C1S C2 C2orf80 C3 C4A C4B CA11 CACNA1A CALHM6 CAMTA1 CAPN3 CARHSP1 CASP4 CASP7 CAVIN1 CBR3 CBS CCDC68 CCDC74A CCDC74B CCL2 CCNA1 CCND1 CCNL1 CCR7 CD1C CD207 CD209 CD226 CD274 CD38 CD40 CD69 CD7 CD74 CD80 CDCP1 CDK17 CDK18 CDKN1A CEACAM1 CEBPD CEMIP2 CENPN CFH CFHR3 CFL2 CFLAR CGAS CGNL1 CH25H CHCHD7 CHP1 CIBAR1 CIITA CISH CLCN4 CLDN1 CLDN23 CLDN7 CLEC1A CLEC4D CLEC4G CLIC2 CLU CMPK2 CNP COLQ CORO2B COXFA4L3 CPED1 CPM CR1L CREB3L1 CREB5 CREM CRISPLD2 CRYBG1 CSF1 CSRNP1 CTNNAL1 CTSC CTSL CTSO CTSS CX3CL1 CXCL11 CXCL13 CXCL16 CYP1A1 CYP1B1 CYP27B1 CYP2J2 CYSLTR1 CYSLTR2 DAPK2 DAPP1 DBNDD1 DCUN1D3 DDIT3 DDX60 DDX60L DEFB1 DENND1B DENND3 DEPP1 DGKZ DHX58 DICER1 DKK2 DLL1 DNAAF1 DNAJB4 DNASE2 DPYD DSP DTX3L DTX4 DUOX2 DUSP5 DYNLT1 EBI3 ECM2 EDN1 EDNRA EGR2 EHD4 EIF1AY EIF2AK2 ELAVL4 ELF1 ELL2 EMB EML4 EMP1 ENDOD1 ENPP2 EPSTI1 ERAP2 ERC2 ERLIN1 ETV5 ETV7 EZH2 F13A1 FABP5 FAM107A FAM20A FAM241A FAR1 FAS FBXO6 FCER2 FCGR2B FCRLB FEM1C FERRY3 FFAR4 FGF1 FGF5 FGL2 FLT1 FLT3LG FOLR2 FOSB FOSL2 FOXC1 FPR2 FRMD3 FST FZD5 GABARAPL1 GABBR1 GADD45B GADD45G GALNT3 GAPT GAS2L3 GBP1 GBP2 GBP3 GBP4 GBP5 GCH1 GCLM GCNT1 GDF15 GDPD1 GEM GGT5 GIMAP4 GIMAP5 GIMAP6 GIMAP8 GJD3 GK GLDC GLIPR2 GLRA3 GLS GLUL GMPR GNB4 GOLM1 GPBAR1 GPR68 GPRC5B GPT2 GRAMD1C GRHL1 GRIN3A GRK5 GSAP GSDMB GTF2B GUCY1A1 H1-0 H2BC4 HAMP HAPLN3 HCAR2 HEG1 HELB HELZ2 HERC5 HERC6 HES4 HES5 HESX1 HIVEP2 HLA-A HLA-B HLA-C HLA-DMA HLA-DMB HLA-DOA HLA-DPA1 HLA-DPB1 HLA-DQA1 HLA-DQA2 HLA-DQB1 HLA-DQB2 HLA-DRA HLA-DRB1 HLA-DRB5 HLA-E HLA-F HLA-G HLX HPSE HRH1 HSH2D HTRA4 ICAM1 IDO1 IDO2 IFI16 IFI27 IFI30 IFI35 IFI44 IFI44L IFI6 IFIH1 IFIT1 IFIT2 IFIT3 IFIT5 IFITM1 IFITM2 IFITM3 IFNG IGF2BP3 IGFBP4 IGFBP5 IL10RA IL12RB1 IL13RA2 IL15 IL15RA IL17RD IL18BP IL1B IL1R2 IL27 IL31RA IL32 IL33R IL4I1 IL6 IL6ST IL7 INHBA INHBE INPP1 INSL3 IPCEF1 IRAK2 IRF1 IRF2 IRF4 IRF7 IRF8 IRF9 IRX5 ISG15 ISG20 ITGB6 ITGB7 ITIH4 ITIH5 ITK ITPKC ITPRIPL2 JADE2 JAG1 JAK2 JAK3 JUP KCNJ2 KCTD11 KCTD14 KDM5D KIAA0040 KIF26B KLF4 KLHDC7B KREMEN1 KYNU LACTB LAG3 LAMP3 LAMP5 LAP3 LARP6 LGALS3BP LGALS8 LGALS9 LGMN LIAT1 LIMK2 LIPA LIPG LMNB1 LMO2 LPCAT2 LPIN2 LRATD2 LRCH2 LRG1 LRRC4 LRRC61 LRRK2 LRRTM2 LY6D LY6E LY75 LYG2 LYN LYPD5 LYSMD2 MAF MAFA MAFF MAOA MAP2 MAP2K6 MAP3K7CL MASTL MCTP2 MDK ME3 MEI1 MET MGAT3 MLKL MMP2 MMP25 MOV10 MS4A6A MSR1 MSRB1 MSX1 MT1A MT1E MT1F MT1G MT1H MT1HL1 MT1M MT1X MT2A MTHFR MUC1 MVB12A MVB12B MX1 MX2 MXD1 MXD3 MYD88 MYO1G N4BP1 N4BP2L1 NAMPT NCF1 NCF2 NCOA7 NCR1 NEXN NFE2L3 NFIX NFKBIZ NIBAN1 NIBAN3 NINJ1 NKAIN1 NKIRAS1 NKX2-1 NKX3-1 NLRC5 NMI NNMT NOD2 NPTX1 NR4A3 NRIP3 NRN1 NT5C3A NTNG2 NUB1 NUPR1 OAS1 OAS2 OAS3 OCLN OGFR OLR1 OPTN OSGIN2 OTOF P2RX7 P2RY6 PALLD PAOX PARP10 PARP12 PARP14 PARP9 PATL1 PCDH7 PCDH9 PCK2 PCLO PDE4B PDE4DIP PDGFRA PDGFRL PDP1 PDPN PDZD2 PDZK1IP1 PFKFB3 PGAP1 PHACTR4 PHF11 PI4K2B PIK3R2 PIM1 PIP5KL1 PKD2L1 PLA2G2A PLAAT2 PLAAT3 PLAAT4 PLAC8 PLAUR PLEK PLEKHA4 PLEKHB1 PLEKHG3 PLOD2 PLSCR1 PLSCR4 PLXNB1 PLXNC1 PMAIP1 PML PNPT1 PPA1 PPBP PPM1K PPP1R3B PRDM1 PRICKLE1 PRKD2 PRLR PROCR PRR5L PRRT2 PRUNE2 PSAT1 PSMB10 PSMB8 PSMB9 PSME2 PSPH PSTPIP2 PTGS1 PTGS2 PTPN2 QPCT RAB20 RAB24 RABGAP1L RALA RALGPS2 RAMP1 RAPH1 RARRES1 RASGEF1B RASGRP1 RASGRP3 RBBP6 RBCK1 RCN1 RFX5 RGCC RGL1 RGS7 RHOH RHPN2 RIGI RIN2 RIPK2 RMI2 RNF114 RNF122 RNF19B RNF213 RNF24 RNF32 RPS4Y1 RPS6KA5 RRAD RSAD2 RSPO3 RTCB RTKN RTP4 RUFY3 RUMY1 RUMY2 RUMY4 RXFP1 S100P SAA2 SAMD4A SAMD9 SAMD9L SAMHD1 SBNO2 SCAMP1 SCG3 SCUBE2 SDC3 SDS SEC24A SECTM1 SELL SEMA4D SEPHS2 SERPINA1 SERPINA7 SERPINB1 SERPINB3 SERPINB4 SERPINB9 SERPINE2 SERPINF1 SERPING1 SERPINI1 SFRP4 SFT2D2 SGPP2 SHFL SIDT1 SIDT2 SIGLEC1 SIK1 SIPA1L1 SLAMF1 SLAMF7 SLAMF8 SLC15A3 SLC1A3 SLC25A28 SLC28A3 SLC2A14 SLC2A3 SLC2A5 SLC35D1 SLC37A1 SLC38A5 SLC3A2 SLC40A1 SLC44A4 SLC46A1 SLC51B SLC5A7 SLC6A12 SLC6A9 SLC8A1 SLC9A7 SLC9B2 SLCO4A1 SLFN5 SMPD3 SNX10 SOBP SOCS1 SOCS2 SOCS3 SOS1 SP100 SP110 SP140 SP140L SPATS2L SPINT2 SPOCD1 SPSB1 SSB SSTR2 STAMBPL1 STARD5 STAT1 STAT2 STAT4 STC2 STEAP4 STING1 STMN1 STOM STON2 STX11 STYK1 SUGP1 TACSTD2 TAF13 TAGAP TAP1 TAP2 TAPBPL TBC1D30 TBC1D31 TBR1 TBX21 TCAIM TCF7L1 TCN2 TDRD7 TENT5A TESK2 TEX29 TGM2 THEMIS2 TIFA TIFAB TIPARP TLE4 TLR2 TLR3 TLR7 TMCC3 TMEM130 TMEM171 TMEM217 TMEM255A TMPRSS3 TMT1A TMTC1 TNC TNF TNFAIP2 TNFAIP3 TNFAIP6 TNFRSF14 TNFRSF1B TNFSF10 TNFSF13B TNFSF18 TNIP3 TNS1 TOR1B TRAF1 TRAFD1 TRANK1 TREML2 TREX1 TRIB1 TRIB2 TRIB3 TRIM14 TRIM15 TRIM21 TRIM22 TRIM25 TRIM31 TRIM38 TRIM5 TRIM56 TRIM69 TRIM71 TTI2 TXNL4B TYMP UBA7 UBE2L6 UBE2S UNC93B1 USP18 VAMP5 VCAM1 VCAN VPS9D1 VSNL1 WARS1 WNT5A WSB1 XAF1 XIAP XRN1 ZC3HAV1 ZCCHC2 ZFY ZMYND15 ZNF107 ZNF114 ZNF585A ZNF684 ZNFX1 ZNG1A ZNG1B ZSWIM8

Column: aba3200_Table_S2.xls-DE_Genes-Table_S2
Caption: aba3200_Table_S2.xls
Genes (610): AADAT ABCB1 ABHD12B ABLIM2 ACADL ACP3 ACTA2 ACTC1 ACTG2 ACTL8 ACTN3 ADAM11 ADGRD1 ADGRF5 ADORA2B ADPRHL1 AHNAK AHNAK2 AHRR AHSP AIRE AK4 AKR1C1 AKR1C2 AKR1C3 ALDH1A1 ALDH1A3 ALDH3A1 ALDH3B1 ALK ALKAL2 ALPK2 ANG ANGPTL1 ANK1 ANKRD33 ANKRD65 ANKS4B ANO1 ANXA1 AOAH APOBEC3B APOBEC3F APOBEC3H APOL3 ARHGAP40 ARHGEF25 ARK2C ARRB1 ASIC1 ATAD3C ATP12A ATP2B3 ATP8B1 AZIN2 AZU1 B3GNT9 BAALC BAAT BBS9 BCAN BICC1 BMP8B BMPER BSND BTBD19 BTG2 BTN1A1 C11orf21 C1QTNF3 C1QTNF4 C3orf70 C5 CACNA1C CACNA2D4 CADPS CALB1 CALHM1 CAMK2A CAPN2 CAPS CAPSL CARD14 CARF CASKIN1 CASP4 CASQ1 CAVIN3 CBLN1 CBR3 CCDC141 CCDC146 CCDC60 CCDC92 CCKBR CCL28 CCNA1 CCS CD163L1 CD177 CD2 CDA CDH10 CDH13 CDKN1A CDRT4 CDX2 CDX4 CEACAM1 CEL CEMIP CEP19 CEP85L CFAP92 CHGB CHI3L1 CHKB CLCA2 CLDN11 CLDN19 CLDN3 CLEC2A CLIC6 CLRN1 CLYBL CNGA1 CNGA3 CNIH3 CNNM1 CNRIP1 CNTN1 COBL COL14A1 COL15A1 COL17A1 COL1A1 COL2A1 COL3A1 COL6A3 CORO1A CPLX2 CPZ CREB5 CREG2 CRH CROT CSF1 CSGALNACT1 CST1 CST11 CST2 CST9 CTSF CXCL14 CXCL16 CXCR2 CXXC4 CYP26A1 CYP27A1 CYP2B6 CYP2C9 CYSRT1 DAZL DBP DCST2 DCX DENND6B DLEC1 DMXL2 DOCK3 DPF1 DPP6 DPPA2 DPPA5 DQX1 DUOX1 DUOX2 DUSP15 DYNAP DYNC2I1 EBF4 EDN1 EFEMP2 EFNB1 EGF EIF3CL ELAVL2 ELFN1 EML5 ENDOU ENTPD1 ENTPD8 EPHB3 ERN2 ESYT2 ETV4 EXD3 EYA2 F3 F5 FABP5 FABP7 FADS6 FAM107A FAM171B FAM20A FAM241A FAM3B FAM53A FBLN7 FBXL2 FCRL5 FGD3 FGF1 FGF19 FGF8 FGFR3 FHIP2B FMO1 FMO4 FOLR1 FOSL1 FOXB1 FOXJ1 FOXL1 FOXL2NB FOXS1 FPR2 FRMPD2 FRZB FSBP FZD2 GAB3 GABRA4 GABRD GABRP GAL GAS6 GASK1B GBP2 GBP4 GCNT1 GDAP1L1 GDF15 GDF3 GFRA1 GJB2 GJC3 GLB1L3 GLIPR1 GLIPR1L1 GLIS1 GNA14 GNG4 GPAT3 GPR158 GPR78 GPR87 GPRIN1 GRIN1 GRIN2C GRIN3B GRPR GUCY1A2 H2AC6 H2BC11 H4C3 HAPLN1 HAS2 HBG2 HBS1L HCK HES1 HES3 HEY1 HHLA1 HKDC1 HLA-DQB1 HORMAD1 HPGD HSF4 HSPB8 HTR1A HTR1D HTR2C HTR7 HTRA3 IDUA IER3 IL1A IL1B IL24 IL36G IL37 IL6 INHA INMT INPP4A INPP5D IP6K3 IPMK IQCF3 IQCM ISL1 ITGA4 ITGAM ITGAX ITGB1BP2 ITGB4 ITPRID1 JAKMIP2 JHY KCNA1 KCNAB2 KCNAB3 KCNF1 KCNJ10 KCNK12 KCNK2 KCNK7 KCNMB1 KCNN3 KCNT1 KCTD19 KDM6B KEL KLF5 KLK5 KLK6 KRT15 KRT7 KRT80 LAMA4 LAMA5 LAMB3 LAPTM5 LCN9 LDB3 LGALS12 LHFPL1 LIF LIMCH1 LMO3 LONRF2 LPAR3 LRRC15 LRRC25 LRRC36 LRRK1 LRRN3 LRRTM1 LTB MAB21L4 MAG MAGEB1 MAGEB17 MAGEB4 MAP6 MAPK10 MASP2 ME3 MEGF11 MEGF6 MET MGARP MKRN3 MLLT11 MLN MMRN2 MPPED2 MR1 MRAP2 MROH6 MSC MSLN MT1X MUC1 MUC19 MYH15 MYL7 MYO7A MYOM1 NAT2 NCALD NEBL NECTIN4 NEFM NETO1 NEU4 NFATC2 NFIB NHLH2 NLRP4 NME8 NOL3 NPIPB8 NPY1R NR0B1 NR5A2 NRSN1 NTNG1 OAF OLFML3 OPALIN ORM2 OTX2 OVGP1 P3H2 PALM3 PAQR5 PARM1 PARP10 PARP3 PARVG PCDH10 PCDH11Y PCDH18 PCSK1 PDE3A PDE6B PDGFB PDYN PEAR1 PHEX PHLDA1 PHLDB2 PKNOX2 PLA2G2A PLAU PLCD1 PLPP7 PLXNB3 PODNL1 POLR3GL POU3F4 PPFIA2 PPFIBP2 PPP1R3B PRDM1 PRKN PRODH PRSS51 PSMB9 PSTPIP2 PTAFR PTCH1 PTCHD4 PTGES3 PTGS2 PTPRM PTPRO PVALB PYROXD2 RAB17 RAB9B RAG2 RAI2 RASGRF1 RELN RFLNB RGS11 RHOB RHOU RIN3 RNASE1 RRM2 RTP3 RUNX2 S100A14 S100A3 SAMD3 SBF2 SBK3 SCN11A SCN9A SCNN1D SDK2 SEMA6D SERPINB1 SERPINB7 SERPINB9 SERPINE1 SERTM2 SGCA SGMS2 SH3RF3 SHC2 SHE SLC14A1 SLC16A14 SLC16A7 SLC17A6 SLC22A31 SLC25A45 SLC39A8 SLC4A4 SLC52A3 SLC5A2 SLC67A1 SLC6A1 SLC7A14 SLC8A1 SLC9C1 SLCO1C1 SLFN12 SLFN13 SMAD9 SMOC2 SNCG SNTG1 SNX32 SOHLH1 SORBS2 SORCS3 SOX3 SPAAR SPAG1 SPATA18 SPIB SPNS2 SPTBN5 SSC5D ST6GAL2 ST8SIA3 ST8SIA6 STAT4 STING1 STK32A SULF2 SULT1C4 SUSD3 SYNPO2 SYT2 SYT4 SYTL1 TAC1 TAFA3 TAGLN TAL2 TBC1D9 TBXT TCF24 TDO2 TENT5C TEX11 TEX15 TGFB1I1 THEM4 TIMP4 TLL1 TLR2 TMEM132C TMEM151B TMEM221 TMEM61 TMEM88 TMPPE TMTC1 TNFAIP6 TNFRSF10C TNFSF12 TNIK TNPO3 TNS2 TPPP TRADD TRAF1 TRHDE TRIM22 TRIM31 TRIM38 TRPA1 TRPV6 TSGA10IP TSPAN18 TTBK1 TTC34 TTLL9 TUBAL3 UBA7 UFSP1 UNC13A UPK1A USH1G VASH1 VDR VIL1 VLDLR VSTM5 VTCN1 VWC2 WIF1 WNT10B WNT4 XDH ZBBX ZCCHC12 ZDHHC24 ZNF107 ZNF251 ZNF267 ZNF268 ZNF286A ZNF441 ZNF518B ZNF616 ZNF750 ZNF836 ZNF860 ZNF878

Column: aba3200_Table_S2.xls-DE_Genes-Unnamed_2
Caption: aba3200_Table_S2.xls
Genes (607): AADAT ABCB1 ABHD12B ABLIM2 ACADL ACP3 ACTA2 ACTC1 ACTG2 ACTL8 ACTN3 ADAM11 ADGRD1 ADGRF5 ADORA2B ADPRHL1 AHNAK AHNAK2 AHRR AHSP AIRE AK4 AKR1C1 AKR1C2 AKR1C3 ALDH1A1 ALDH1A3 ALDH3A1 ALDH3B1 ALK ALKAL2 ALPK2 ANG ANGPTL1 ANK1 ANKRD33 ANKRD65 ANKS4B ANO1 ANXA1 AOAH APOBEC3B APOBEC3F APOBEC3H APOL3 ARHGAP40 ARHGEF25 ARK2C ARRB1 ASIC1 ATAD3C ATP12A ATP2B3 ATP8B1 AZIN2 AZU1 B3GNT9 BAALC BAAT BBS9 BCAN BICC1 BMP8B BMPER BSND BTBD19 BTG2 BTN1A1 C11orf21 C1QTNF3 C1QTNF4 C3orf70 C5 CACNA1C CACNA2D4 CADPS CALB1 CALHM1 CAMK2A CAPN2 CAPS CAPSL CARD14 CARF CASKIN1 CASP4 CASQ1 CAVIN3 CBLN1 CBR3 CCDC141 CCDC146 CCDC60 CCDC92 CCKBR CCL28 CCNA1 CCS CD163L1 CD177 CD2 CDA CDH10 CDH13 CDKN1A CDRT4 CDX2 CDX4 CEACAM1 CEL CEMIP CEP19 CEP85L CFAP92 CHGB CHI3L1 CHKB CLCA2 CLDN11 CLDN19 CLDN3 CLEC2A CLIC6 CLRN1 CLYBL CNGA1 CNGA3 CNIH3 CNNM1 CNRIP1 CNTN1 COBL COL14A1 COL15A1 COL17A1 COL1A1 COL2A1 COL3A1 COL6A3 CORO1A CPLX2 CPZ CREB5 CREG2 CRH CROT CSF1 CSGALNACT1 CST1 CST11 CST2 CST9 CTSF CXCL14 CXCL16 CXCR2 CXXC4 CYP26A1 CYP27A1 CYP2B6 CYP2C9 CYSRT1 DAZL DBP DCST2 DCX DENND6B DLEC1 DMXL2 DOCK3 DPF1 DPP6 DPPA2 DPPA5 DQX1 DUOX1 DUOX2 DUSP15 DYNAP DYNC2I1 EBF4 EDN1 EFEMP2 EFNB1 EGF EIF3CL ELAVL2 ELFN1 EML5 ENDOU ENTPD1 ENTPD8 EPHB3 ERN2 ESYT2 ETV4 EXD3 EYA2 F3 F5 FABP5 FABP7 FADS6 FAM107A FAM171B FAM20A FAM241A FAM3B FAM53A FBLN7 FBXL2 FCRL5 FGD3 FGF1 FGF19 FGF8 FGFR3 FHIP2B FMO1 FMO4 FOLR1 FOSL1 FOXB1 FOXJ1 FOXL1 FOXL2NB FOXS1 FPR2 FRMPD2 FRZB FSBP FZD2 GAB3 GABRA4 GABRD GABRP GAL GAS6 GASK1B GBP2 GBP4 GCNT1 GDAP1L1 GDF15 GDF3 GFRA1 GJB2 GJC3 GLB1L3 GLIPR1 GLIPR1L1 GLIS1 GNA14 GNG4 GPAT3 GPR158 GPR78 GPR87 GPRIN1 GRIN1 GRIN2C GRIN3B GRPR GUCY1A2 H2AC6 H2BC11 H4C3 HAPLN1 HAS2 HBG2 HBS1L HCK HES1 HES3 HEY1 HHLA1 HKDC1 HLA-DQB1 HORMAD1 HPGD HSF4 HSPB8 HTR1A HTR1D HTR2C HTR7 HTRA3 IDUA IER3 IL1A IL1B IL24 IL36G IL37 IL6 INHA INMT INPP4A INPP5D IP6K3 IPMK IQCF3 ISL1 ITGA4 ITGAM ITGAX ITGB1BP2 ITGB4 ITPRID1 JAKMIP2 JHY KCNA1 KCNAB2 KCNAB3 KCNF1 KCNJ10 KCNK12 KCNK2 KCNK7 KCNMB1 KCNN3 KCNT1 KCTD19 KDM6B KEL KLF5 KLK5 KLK6 KRT15 KRT7 KRT80 LAMA4 LAMA5 LAMB3 LAPTM5 LCN9 LDB3 LGALS12 LHFPL1 LIF LIMCH1 LMO3 LONRF2 LPAR3 LRRC15 LRRC25 LRRC36 LRRK1 LRRN3 LRRTM1 LTB MAB21L4 MAG MAGEB1 MAGEB17 MAGEB4 MAP6 MAPK10 MASP2 ME3 MEGF11 MEGF6 MET MGARP MKRN3 MLLT11 MLN MMRN2 MPPED2 MR1 MRAP2 MROH6 MSC MSLN MT1X MUC1 MYH15 MYL7 MYO7A MYOM1 NAT2 NCALD NEBL NECTIN4 NEFM NETO1 NEU4 NFATC2 NFIB NHLH2 NLRP4 NME8 NOL3 NPIPB8 NPY1R NR0B1 NR5A2 NRSN1 NTNG1 OAF OLFML3 OPALIN ORM2 OTX2 OVGP1 P3H2 PALM3 PAQR5 PARM1 PARP10 PARP3 PARVG PCDH10 PCDH11X PCDH18 PCSK1 PDE3A PDE6B PDGFB PDYN PEAR1 PHEX PHLDA1 PHLDB2 PKNOX2 PLA2G2A PLAU PLCD1 PLPP7 PLXNB3 PODNL1 POLR3GL POU3F4 PPFIA2 PPFIBP2 PPP1R3B PRDM1 PRKN PRODH PSMB9 PSTPIP2 PTAFR PTCH1 PTCHD4 PTGES3 PTGS2 PTPRM PTPRO PVALB PYROXD2 RAB17 RAB9B RAG2 RAI2 RASGRF1 RELN RFLNB RGS11 RHOB RHOU RIN3 RNASE1 RRM2 RTP3 RUNX2 S100A14 S100A3 SAMD3 SBF2 SBK3 SCN11A SCN9A SCNN1D SDK2 SEMA6D SERPINB1 SERPINB7 SERPINB9 SERPINE1 SERTM2 SGCA SGMS2 SH3RF3 SHC2 SHE SLC14A1 SLC16A14 SLC16A7 SLC17A6 SLC22A31 SLC25A45 SLC39A8 SLC4A4 SLC52A3 SLC5A2 SLC67A1 SLC6A1 SLC7A14 SLC8A1 SLC9C1 SLCO1C1 SLFN12 SLFN13 SMAD9 SMOC2 SNCG SNTG1 SNX32 SOHLH1 SORBS2 SORCS3 SOX3 SPAAR SPAG1 SPATA18 SPIB SPNS2 SPTBN5 SSC5D ST6GAL2 ST8SIA3 ST8SIA6 STAT4 STING1 STK32A SULF2 SULT1C4 SUSD3 SYNPO2 SYT2 SYT4 SYTL1 TAC1 TAFA3 TAGLN TAL2 TBC1D9 TBXT TCF24 TDO2 TENT5C TEX11 TEX15 TGFB1I1 THEM4 TIMP4 TLL1 TLR2 TMEM132C TMEM151B TMEM221 TMEM61 TMEM88 TMPPE TMTC1 TNFAIP6 TNFRSF10C TNFSF12 TNIK TNPO3 TNS2 TPPP TRADD TRAF1 TRHDE TRIM22 TRIM31 TRIM38 TRPA1 TRPV6 TSGA10IP TSPAN18 TTBK1 TTC34 TTLL9 TUBAL3 UBA7 UFSP1 UNC13A UPK1A USH1G VASH1 VDR VIL1 VLDLR VSTM5 VTCN1 VWC2 WIF1 WNT10B WNT4 XDH ZBBX ZCCHC12 ZDHHC24 ZNF107 ZNF251 ZNF267 ZNF268 ZNF286A ZNF441 ZNF518B ZNF616 ZNF750 ZNF836 ZNF860 ZNF878
